Gene lists read by software from the paper's tables and supplementary files (Rummagene). Names were converted to human gene symbols, whatever the organism studied; row order is not kept.

Genes (9): ANXA3 ARG1 CA5B F5 LCN2 MUC1 MUC16 SSBP2 TBC1D8
Column: v1.xml-Table_3-Label; v1.xml-Table_4-Unnamed_0; v1.xml-Table_5-Unnamed_0

Paper: PMC3557848
